Gene lists read by software from the paper's tables and supplementary files (Rummagene). Names were converted to human gene symbols, whatever the organism studied; row order is not kept.

Genes (5): WNT10B, WNT3A, WNT5A, WNT1, ACTB
Column: JEV2-10-e12124-s002.docx-2-Table_S4_qRT-PCR_primers_for_mRNA
Caption: pcr primers were purchased from Thermo Fisher Scientific and are listed in Supplementary Table **4**  Supplementary information  Click here for additional data file

Paper: PMC8329991
